Source: Rummagene, which extracts columns of genes from supplementary tables. Genes are given as human symbols even where the study used another organism, and not in the table's order.

Genes (5): ACOX1, CCL2, FABP4, GAPDH, LIPE
Column: mmc4.doc-0-Gene
Caption: Primers are listed in **Supplementary Table 1**  Supplementary Table 1Human primers used in the real-time PCR experiments

Paper: PMC6700440
